Paper: PMC5599323
Source: Rummagene, which extracts columns of genes from supplementary tables. Genes are given as human symbols even where the study used another organism, and not in the table's order.

Column: v1.xml-Table-Gene
Genes (16): ATM, BARD1, BRIP1, CDKN2A, CHEK2, MLH1, MRE11, MSH2, MSH6, NBN, NF1, PALB2, PMS2, RAD50, RAD51C, RAD51D
